Paper: PMC12239450
Source: Rummagene, which extracts columns of genes from supplementary tables. Genes are given as human symbols even where the study used another organism, and not in the table's order.

Column: 40001_2025_Article_2826.nxml-Table_1-MMPs
Genes (6): MMP2, MMP16, MMP14, MMP7, MMP3, MMP9
